Source: Rummagene, which extracts columns of genes from supplementary tables. Genes are given as human symbols even where the study used another organism, and not in the table's order.

Genes (150): MLIP, UNC45B, TRIM54, CA12, CCNA1, RAET1L, CHRND, FLG2, ADGRB1, CHL1, MZB1, TCN1, KLK13, SH3GL3, LY6G6C, GPR15LG, GPX2, HSPB3, CKMT2, PI3, KRT14, TNNI1, GJB2, FETUB, CEACAM5, CFAP300, NEB, MYF6, C1QTNF12, ZNHIT2, SLC5A1, CACNG6, TMPRSS11D, PYDC1, ARPP21, ZBTB7C, SLC9A3, CASQ2, BPIFC, KRT6C, PTGS2, GABRR1, PNLIPRP3, KLHL40, KLK11, NELL2, KRT6A, UNC93A, PRKAG3, PPP1R27, KLK9, SGCG, ABCG4, ZNF750, SERPINB4, STYXL2, LIPK, ACER1, HOMER2, ENPP6, SCEL, GLI2, CRYAB, OTOP3, ALOXE3, CHRNG, KRT7, KRT6B, PAK3, CYP4F22, CHGB, SMPX, RDH12, PGLYRP3, SLC39A2, IRX4, ENDOU, CEACAM6, PCDHB11, EEF1A2, BIRC3, AKR1B10, PTPRZ1, TGM5, SLC15A1, RYR3, LHX1, CPA6, DDIT4L, SP5, STXBP6, NDRG4, IL13RA2, GLDC, ARG1, LRRC4, SERPINB13, CCL13, KLK10, FABP5, CALB2, VSIG8, ELMOD1, AMTN, PCDHGC5, HHATL, EDN2, TSPAN7, FLG, DDN, CYP2W1, TNNI2, SERPINB3, DYNAP, NMRK2, GPR50, TCHH, NHLH2, CNTFR, SYTL5, ARNT2, RNASE10, MMP13, HS3ST5, FER1L6, TRIM63, SPRR4, TMOD4, CXCL5, PCDHGB5, KLK7, DNAH11, CARD18, IL17REL, NEFM, MYOT, PTHLH, MYOM3, NGEF, PLA2G4E, GJB6, MSLN, CLCA2, TNFRSF17, NEFL, MYOZ1, ALOX12, IL36G, SLC16A9, ADAMTS15
Column: aging-16-205551-s001.xlsx-Sheet1-Supplementary_Table_1_The_co-expression_genes_of_the_IAP_family_members

Paper: PMC10929838
